Paper: PMC10034160
Source: Rummagene, which extracts columns of genes from supplementary tables. Genes are given as human symbols even where the study used another organism, and not in the table's order.

Column: Data_Sheet_1.docx-2-Table_S3_COVID-19_Specific_Gene_Set
Caption: did not generate new or unique reagents. See the Major Resources Table in the **Supplementary material**  Click here for additional data file
Genes (23): PGC, SFTPC, SFTPB, MUC2, NAPSA, ABCA3, MUC13, MUC5B, SFTPA1, SF3A3, CC2D1B, HAS2, AQP5, SFTPD, IFNLR1, HOPX, ACE2, SCGB1A1, IL10RB, MUC5AC, TP63, DHX58, FURIN

Column: Data_Sheet_1.docx-3-Table_S4_Myocardial_Differentially_Expressed_Genes_from_COVID-19_Myocardium
Caption: did not generate new or unique reagents. See the Major Resources Table in the **Supplementary material**  Click here for additional data file
Genes (23): TP63, MUC5B, MUC2, AQP5, PGC, SFTPC, SFTPA1, SFTPD, SCGB1A1, MUC5AC, IL10RB, MUC13, DHX58, HOPX, SF3A3, SFTPB, ABCA3, CC2D1B, ID1, CT45A1, FURIN, ACE2, NAPSA
